Paper: PMC4669435
Source: Rummagene, which extracts columns of genes from supplementary tables. Genes are given as human symbols even where the study used another organism, and not in the table's order.

Column: srep17759-s2.xls-Blatt1-Unnamed_5
Caption: Supplementary Table 1
Genes (45): CASK CLK1 PIM1 TEC MUSK DAPK1 DMPK PDK1 SGK1 DYRK1A PRKD1 EPHA1 STK24 TBCK CSK ZHX2 SRC MAP3K13 PTK2 TTBK2 PIK3R4 CAMK2B TBK1 PLK1 SPG21 EIF2AK3 TTK TNK2 INSR TP53RK HASPIN PTK7 CAMK1 FER PRRT2 EGFR PRKG1 CDC7 CHEK2 NRBP1 AKT1 SYK PHKA2 PKN1 RYK

Column: srep17759-s2.xls-Blatt1-Unnamed_6
Caption: Supplementary Table 1
Genes (43): CDK12 MAPK3 MSN BMP2K STK16 MARK1 MAPK15 MELK CDK8 DYRK1A PRKCI CHEK1 CDK9 SIK2 DAPK1 NIM1K PLK1 MAP2K1 ILK CDK4 MAPK8 CDK5 MAP3K13 LIMK1 MAP4K5 NEK6 PRKCA RIOK2 EIF2AK4 NEK10 MAK SLK DYRK2 SPG21 MAP2K3 CDK10 SNRK RIOK1 ZHX2 KSR1 CDK7 MAP2K4 PLK4
